Gene lists read by software from the paper's tables and supplementary files (Rummagene). Names were converted to human gene symbols, whatever the organism studied; row order is not kept.

Genes (52): ACTB ADAMTSL4 ALDOA APCS APOB APOL1 APP AZGP1 B2M C1QB C9 CAMP CAP1 CFHR3 CFI CFP CLEC3B COL18A1 CST3 EIF4G3 F2 F9 FCN2 FERMT3 FETUB H2BC21 HYAL1 IGFALS ITIH1 ITIH3 KNG1 KRT1 KRT5 KRT86 KRT9 MCAM MEGF8 OGN PCOLCE PCSK9 PKM PLG PON1 PTGDS SERPINA6 SERPINC1 SERPINF1 SERPINF2 SFTPB TLN1 VNN1 ZC3H6
Column: 12975_2025_1332_MOESM2_ESM.xlsx-Sheet1-node1

Genes (29): ACTB ALDOA APOB APOL1 CAP1 CFI CFP CLEC3B EIF4G3 F2 FERMT3 FETUB HYAL1 IGFALS ITIH1 KNG1 KRT1 KRT5 KRT9 PCOLCE PCSK9 PKM PLG PON1 SERPINA6 SERPINC1 SERPINF2 SFTPB TLN1
Column: 12975_2025_1332_MOESM3_ESM.xlsx-Down_proteins-Gene_Symbol

Genes (23): ADAMTSL4 APCS APP AZGP1 B2M C1QB C9 CAMP CFHR3 COL18A1 CST3 F9 FCN2 H2BC21 ITIH3 KRT86 MCAM MEGF8 OGN PTGDS SERPINF1 VNN1 ZC3H6
Column: 12975_2025_1332_MOESM3_ESM.xlsx-Up_proteins-Gene_Symbol

Genes (78): A1BG ABI3BP AFM AGT ALCAM AMBP APOC1 APOC4 APOH APOM BPIFB1 BTD C1QA C1R C3 C4BPA C5 C8A C8B C8G CD14 CD180 CD5L CFB CFD CFH CFHR1 CFI CLEC3B COLEC11 CP CPB2 CPN1 CPN2 DSG1 F12 F13B F2 FETUB GC GPLD1 GPX3 GSN GULP1 HPX HRG HSPA5 ICAM2 IGFALS ITIH1 ITIH2 ITIH4 KNG1 LRP1 MST1 ORM1 PARVB PCOLCE PGLYRP2 PLG PON1 PROC PROS1 PTPRJ RARRES2 RBP4 RTN4RL2 SAA2 SBSN SERPINA6 SERPINA7 SERPINC1 SERPINF2 TF TNC TUBB1 VASP VTN
Column: 12975_2025_1332_MOESM4_ESM.xlsx-blue_module_proteins-SYMBOL

Paper: PMC12391241
